Paper: PMC3413582
Gene lists read by software from the paper's tables and supplementary files (Rummagene). Names were converted to human gene symbols, whatever the organism studied; row order is not kept.

Column: 1742-2094-9-95.nxml--Genes_upregulated
Caption: pericytes following SBCMV infection for 72 hours. This included upregulation of chemotactic cytokines CCL5/Rantes, I-TAC/CXCL**1**  Microarray results three days after SBCMV infection of brain vascular pericytes representing the highest fold change in transcription linked to neuroinflammationRSAD2ISG20CCL5CXCL11IFI27TAC1CCL20HERC5IL8
Genes (9): CXCL11, TAC1, CXCL8, CCL5, CCL20, ISG20, HERC5, IFI27, RSAD2
